Paper: PMC8261504 (part 42 of 183)
Source: Rummagene, which extracts columns of genes from supplementary tables. Genes are given as human symbols even where the study used another organism, and not in the table's order.

Column: ADVS-8-2101458-s013.xlsx-S_Table_8_3_GSE21032-Unnamed_72
Caption: Supporting Table 8.3  Click here for additional data file
Genes (1275): AAK1, AARS1, AASS, ABAT, ABCC5, ABCD2, ABL1, ACAA2, ACBD4, ACE2, ACOT8, ACP1, ACSL5, ACSM1, ACTN1, ACTN2, ACTR3, ADAM19, ADAM23, ADAMTS2, ADCY10, ADCY2, ADCY7, ADIPOQ, ADIRF, ADORA2B, ADRB1, ADRB2, ADRM1, ADSS2, AFG3L2, AGER, AGO2, AGPAT1, AGRN, AGTR2, AHCY, AIRE, AJUBA, AKAP10, AKR1C1, AKR1C2, ALDH6A1, AMMECR1, ANAPC5, ANAPC7, ANKRD28, ANKRD40, ANXA2R, ANXA3, ANXA4, ANXA5, AP1S2, AP1S3, AP2A1, APLP2, APOBR, APOC4, APP, AR, ARAF, ARAP1, AREG, ARF1, ARF5, ARFGEF2, ARHGAP15, ARHGEF3, ARHGEF40, ARL4D, ARMC8, ARPP19, ARSI, ARVCF, ASAH1, ASNS, ASPM, ASPSCR1, ASS1, ASXL1, ATAD2, ATF2, ATF5, ATL3, ATN1, ATOSB, ATOX1, ATP10B, ATP5F1A, ATP5F1E, ATP5MC2, ATP5ME, ATP5PB, ATP6AP2, ATP6V0A2, ATP6V0D2, ATP6V1E1, AUH, AUP1, AURKA, AVPI1, B3GNT6, B4GALT3, BACC1, BACH1, BBS4, BCL2, BCL2A1, BEX3, BHLHE40, BIRC2, BIRC5, BMAL2, BMP1, BMP4, BMPR1A, BNIP3, BOD1L1, BPHL, BRCA1, BRI3BP, BRMS1, BSPRY, BTG3, BUB1, BUB3, BZW2, C12orf76, C19orf18, C1QB, C1R, C3orf52, C3orf70, C5AR1, C5orf34, C9orf153, CADPS, CALD1, CALHM5, CALM2, CAMK2D, CAMKK2, CANX, CAPG, CAPN1, CAPN2, CAPN3, CARD10, CASP1, CASP10, CASP4, CAT, CAV1, CAVIN1, CBFB, CBR3, CCL2, CCN2, CCNA1, CCNB1, CCNB1IP1, CCNB2, CCND1, CCNE1, CCNG1, CCNG2, CCNL2, CCNT2, CCPG1, CCR8, CCSAP, CD151, CD24, CD300C, CD3D, CD55, CD8A, CD8B, CDA, CDC14A, CDC20, CDC23, CDC25B, CDC27, CDC42, CDC42EP4, CDC45, CDC5L, CDC6, CDC7, CDCA4, CDH24, CDHR2, CDK1, CDK12, CDK14, CDK4, CDK6, CDK7, CDKN1A, CDKN2A, CDO1, CDYL2, CEBPB, CECR2, CENPH, CEP164, CEP57, CEP72, CEP76, CES1, CFAP251, CFD, CFL1, CHCHD4, CHD2, CHMP3, CHMP5, CHRDL1, CHRNB4, CHST10, CHTF8, CIAO1, CIITA, CIRBP, CISD1, CIT, CITED1, CITED2, CLASP1, CLCC1, CLDN5, CLDN6, CLEC11A, CLEC7A, CLIC2, CLIC3, CLOCK, CLP1, CNN3, CNPY4, COL15A1, COL4A2, COL6A3, COLGALT1, COMMD4, CORO1A, CORO2A, COX8A, COXFA4, CP, CPED1, CPSF3, CPT2, CPVL, CRABP2, CREB1, CREM, CRIP2, CRISPLD1, CRISPLD2, CRKL, CRLF1, CROT, CRYAB, CSF3, CSGALNACT2, CSMD1, CSNK1D, CSNK1G2, CSPG4, CSRP3, CST3, CSTF2, CTDSPL, CTH, CTNNA2, CTNNA3, CTNNAL1, CTNNBL1, CTNND1, CUBN, CUL2, CUL5, CX3CR1, CXCL1, CXCL8, CYB5A, CYB5R1, CYBC1, CYP1B1, CYP26A1, CYP3A43, CYP7A1, CYP8B1, CZIB, DAAM1, DARS1, DAZAP2, DCUN1D3, DCXR, DDIT3, DDIT4, DDX41, DDX46, DDX6, DDX60, DEFB114, DEGS2, DEPTOR, DESI2, DHCR24, DHRS12, DHX58, DICER1, DLG1, DLGAP4, DLGAP5, DLL1, DLX1, DNAI3, DNAJA3, DNAJC15, DNAJC24, DNAJC9, DNASE1, DNASE2, DNER, DOK1, DONSON, DPEP2, DPP4, DPYD, DRAM2, DRD2, DRD3, DRG1, DTWD1, DYNC1I2, DYNLT3, ECH1, ECI2, ECT2, EDN1, EEF1E1, EEF2, EFNA5, EFR3A, EGR1, EGR3, EIF2AK1, EIF3J, EIF5A, ELL2, ELL3, ELOC, ELOVL5, EMCN, EMILIN2, EML6, EMP2, ENSA, ENTPD5, EP300, EPHX2, EPO, EPPK1, ERGIC1, ERGIC2, ERI2, ESR1, EVI2A, EXO1, EYA4, EZR, F11R, F13A1, F2R, FAABTP, FABP4, FAH, FAM114A2, FAM124B, FAM43A, FANCI, FAS, FBP1, FBXO21, FCGR2B, FCGR2C, FCHO2, FEM1C, FGF23, FGF7, FGFR2, FGFR3, FGG, FH, FITM1, FJX1, FKBP1A, FLT3LG, FN1, FNDC3A, FOLR2, FOSL2, FOXA1, FOXP3, FST, FSTL1, FTH1, FUS, FUT4, FXR1, FXYD3, FZD6, FZD7, G3BP1, GABPB1, GABRA4, GADD45A, GALM, GALNT6, GATA2, GATA4, GBP1, GCK, GCSAM, GEMIN2, GFRA1, GINS1, GINS3, GJA1, GJB3, GLCCI1, GLUL, GNA14, GNAI2, GNAI3, GNAZ, GNB2, GNG10, GNG2, GNG4, GNLY, GNPAT, GOLM1, GOLT1B, GOT2, GPA33, GPAA1, GPC3, GPC5, GPR139, GPR146, GPR149, GPR173, GPR18, GPR19, GPR27, GPR45, GPRC5C, GPRIN3, GRPR, GRWD1, GSE1, GSK3B, GSN, GSTM1, GTSE1, GUCA1B, GUCY1A1, GUK1, GZF1, GZMB, H1-0, H1-10, H2AC11, H2BC11, H3C11, H3C4, H3C8, H4C6, H4C8, HADHA, HADHB, HAUS6, HCFC1R1, HDAC2, HDAC4, HDLBP, HEATR5A, HELQ, HES1, HHIP, HIC1, HIC2, HIRA, HIVEP2, HK2, HLA-B, HLA-DQA1, HLA-DRB1, HLF, HMGB2, HMGCR, HNRNPA0, HNRNPC, HNRNPD, HNRNPK, HOOK1, HOXA4, HOXA7, HOXB4, HOXB5, HPN, HRC, HS6ST3, HSD17B10, HSD17B11, HSD17B12, HSP90B1, HSPA8, HSPA9, HSPB1, HSPB2, HTR7, ICAM1, ID1, IDI1, IER3, IFI44, IFIT3, IFIT5, IFITM1, IFNA2, IFNA21, IFNAR2, IFNGR1, IGF2BP3, IGFBP3, IGSF10, IKBIP, IKBKB, IL13RA2, IL17A, IL17F, IL1A, IL1RAP, IL1RN, IMPA2, INPP1, INPP5D, INTS4, IPCEF1, IPO7, IPO8, IRF1, IRF4, IRF6, ISG15, ISG20, ISL1, ITGA5, ITGA6, ITGAL, ITGAM, ITGB7, ITIH3, IVD, JADE1, JAG1, JAG2, JAK1, JAM3, JPH1, JUN, JUNB, JUND, JUP, KCNE5, KCNF1, KCNK3, KCNN2, KCNN4, KCTD3, KDELR2, KHSRP, KIF13A, KIF1A, KIF1B, KIF22, KIF25, KITLG, KLF10, KLF4, KLF5, KLF9, KRT17, KRT38, KSR1, KYAT3, KYNU, LALBA, LAMA3, LAMB3, LAMC3, LAP3, LASP1, LBH, LCP2, LDB1, LDHA, LEP, LEPROTL1, LGMN, LHCGR, LMBR1, LMBRD1, LMNB1, LMO7, LNPEP, LOXL1, LPAR2, LPCAT1, LRP10, LRP2, LRRC15, LRRC58, LTC4S, LXN, LYN, LYZ, MAD1L1, MAF, MAL, MAL2, MAN2A2, MAP2K1, MAP2K3, MAP3K5, MAPK1, MAPK9, MAPKAPK2, MARCKS, MARCKSL1, MARK2, MBNL1, MCAM, MCM2, MCM5, MCM6, MCUB, MDM2, MEAK7, MED24, MED27, MED9, MEF2D, MEP1A, MET, MIF, MIIP, MIS12, MLLT3, MLNR, MLPH, MMP10, MMP3, MMP9, MNAT1, MOB2, MOXD1, MPP7, MPZL2, MRGPRF, MRPL17, MRPL19, MRPL47, MRPS16, MSH2, MST1, MSTO1, MT1H, MT1HL1, MTERF3, MTF2, MTHFD2, MTMR7, MTPAP, MTX1, MUC2, MYADM, MYBPC3, MYH10, MYH4, MYL4, MYL7, MYO9B, MYOG, MYOM2, NAA15, NAA40, NABP1, NAMPT, NAPSA, NAT16, NCAPG2, NCDN, NCF1, NCF2, NCOA4, NCOR1, NDC80, NDUFA12, NDUFAB1, NDUFAF3, NDUFAF4, NDUFB4, NDUFV2, NEBL, NECTIN4, NEDD1, NEFH, NEFM, NEK2, NEK4, NET1, NFATC2IP, NFE2, NFIC, NFKB2, NFKBIL1, NFYC, NLE1, NME1, NME5, NOAZFP, NOD2, NOLC1, NOS3, NPM1, NPPB, NPRL2, NR2F2, NR2F6, NRBP1, NREP, NRG4, NRN1, NSD2, NT5C2, NT5E, NTRK1, NTRK2, NUDT4, NUDT7, NUP58, NUSAP1, NXN, OAS2, ODF1, OFD1, OLFML1, OPLAH, OPTN, OR10H5, OR10S1, OR4S2, OR56B4, ORC3, ORC5, OTOP3, P2RY14, P2RY4, P4HA2, P4HB, PA2G4, PADI4, PAEP, PALM2AKAP2, PAM, PAQR4, PARD6A, PARVB, PARVG, PCBP2, PCDH20, PCDH9, PCDHAC1, PCDHB15, PCK2, PCMTD1, PCNA, PDCD10, PDCD4, PDE4A, PDE4B, PDE7B, PDGFB, PDIA3, PDLIM1, PDLIM7, PDRG1, PELO, PFKP, PGRMC1, PHACTR3, PHB1, PHF2, PHGDH, PHOX2A, PI4KA, PIK3CA, PIK3CB, PIK3CD, PIK3R1, PIK3R2, PIK3R3, PIK3R5, PIK3R6, PIM1, PIP4K2A, PIR, PISD, PITPNB, PKHD1, PLA2G2C, PLA2G3, PLD4, PLEC, PLG, PLK4, PLTP, PMS1, PNRC2, PODXL, POGLUT1, POLD1, POLD2, POLD4, POLDIP2, POLR1D, POLR2F, POLR2H, POLR2I, POM121, POP7, PPARD, PPARGC1A, PPFIA4, PPIB, PPIF, PPME1, PPP1R9B, PPP2CB, PPP2R1A, PPP2R5D, PPP3CB, PQBP1, PRAME, PRCP, PRDM14, PRDM4, PRDX4, PRKAB1, PRKACA, PRKAR1A, PRKAR1B, PRKAR2A, PRKCA, PRKCZ, PRKX, PROCR, PROX1, PRPS2, PRR11, PRRX2, PSMA1, PSMA2, PSMA7, PSMB10, PSMB8, PSMB9, PSMC1, PSMD1, PSMD10, PSMD12, PSMD13, PSMD3, PSMD6, PSMD7, PSMD9, PSMF1, PSTPIP2, PTEN, PTGIR, PTHLH, PTK7, PTPMT1, PTPN11, PTPN12, PTPN2, PTPN6, PTPRE, PTPRO, PTTG1, PXDC1, PYCARD, PYGL, QPRT, QSOX1, RAB11FIP1, RAB14, RABAC1, RABIF, RACK1, RADX, RAF1, RAN, RANBP2, RAPGEF3, RARB, RARRES1, RASA1, RAX, RB1, RB1CC1, RBBP6, RBBP7, RBM15, RBM34, RBM38, RBMS1, RBP5, RBPMS2, RCSD1, RELB, REN, RET, RFC2, RGL1, RGS10, RGS19, RGS2, RHNO1, RHOBTB3, RHOU, RIGI, RIN2, RIOK3, RIPPLY3, RMND5A, RNASE11, RNASE2, RNASET2, RNF144B, RNF24, ROBO4, ROGDI, RPA1, RPA2, RPL10, RPL15, RPL30, RPL34, RPL36A, RPL37, RPL7, RPLP0, RPLP2, RPN1, RPP14, RPP40, RPRM, RPS27A, RPS6KA1, RPS6KA3, RPS6KA5, RPS6KB1, RRM1, RRP1, RRP1B, RUNX1, RXYLT1, RYBP, S100A8, S100B, S1PR1, SAMD4A, SAMHD1, SBNO2, SCAF11, SCAF4, SCAMP2, SCHIP1, SCN11A, SCN4A, SCO2, SCPEP1, SCYL3, SDC1, SDF4, SDHD, SDR9C7, SEC22B, SEC23A, SEC24C, SEC62, SELENOP, SELL, SEMA4B, SEPSECS, SERINC2, SERPINA7, SERPINB5, SERPINB9, SERPING1, SERTAD4, SESN2, SESTD1, SF1, SF3B5, SGPL1, SHC1, SHC2, SHC3, SHD, SHH, SHISA9, SHROOM3, SIAH1, SIGMAR1, SIK1, SIN3A, SIRT3, SIX6, SLAMF7, SLAMF8, SLC12A2, SLC14A1, SLC16A2, SLC25A13, SLC29A1, SLC2A1, SLC30A8, SLC38A4, SLC39A13, SLC39A8, SLC67A1, SLC6A6, SLC6A8, SLC7A1, SLC8A2, SLC9A5, SLCO2B1, SMAD1, SMARCA5, SMC4, SMG1, SMIM14, SMOC1, SNAP29, SND1, SNORC, SNRPD3, SNRPN, SNX17, SOCS3, SOD1, SOD2, SOHLH2, SORCS3, SOS2, SOX18, SP1, SPARCL1, SPAST, SPATS2, SPEF2, SPICE1, SPIN1, SPOPL, SPTBN1, SQSTM1, SRD5A2, SREK1IP1, SRF, SRGAP2, SRGAP3, SRGN, SRSF7, SRSF8, SSR3, ST18, ST3GAL6, ST6GAL1, ST8SIA2, STARD10, STAU2, STK38, STK4, STMN3, STX18, SULF1, SULT1A1, SUSD5, SV2C, SYAP1, SYBU, SYCP1, SYNE4, SYNGR3, SYNGR4, SYNPO2L, SYT11, SZT2, TAF1, TAF4, TAL1, TAPBPL, TAX1BP1, TBC1D31, TBC1D5, TBCB, TBL1X, TBL1XR1, TBP, TBX15, TBX19, TCERG1, TCF7L1, TCF7L2, TCIM, TEF, TENT4A, TENT5A, TENT5B, TERF1, TFAP2A, TG, THUMPD2, TIA1, TIMM17A, TK1, TLCD3A, TLN1, TM6SF2, TMC5, TMC6, TMCC2, TMED3, TMEM131L, TMEM140, TMEM176A, TMEM187, TMEM237, TMEM259, TMEM50B, TMEM51, TMPO, TMSB10, TMTC3, TNC, TNFAIP3, TNFRSF1A, TNFSF10, TNIP3, TNS4, TOMM70, TOP6BL, TRA2A, TRAF3IP3, TRAF5, TRAF6, TRIB3, TRIM11, TRIM2, TRIM21, TRIM23, TRIM38, TRIM47, TRIM62, TRIP11, TRIP13, TRNT1, TRPS1, TSC22D1, TSC22D2, TSPAN33, TSPAN5, TSR1, TSR3, TST, TTC39B, TTLL12, TUBA4A, TUBB, TUG1, TYR, TYRO3, U2SURP, UAP1, UBA52, UBA7, UBE2D1, UBE2E1, UBE2N, UBE2NL, UBQLN2, UBR7, UBXN2B, UCHL3, UCK2, UCN2, UCP2, UGT2B10, UGT2B15, UMPS, UNC119, UNG, USP33, UTP18, VAMP2, VAMP3, VAV1, VCAM1, VDAC3, VEGFA, VIPR2, VNN1, VNN2, VRK1, VRK2, VSTM4, WASF1, WDR74, WDR76, WEE1, WNT5A, WNT7B, WSB1, WT1, XAF1, XDH, XIAP, XPO1, YBX1, YPEL5, YWHAQ, ZBED1, ZBTB24, ZCCHC9, ZFYVE16, ZGRF1, ZIC2, ZIK1, ZMYND11, ZNF177, ZNF217, ZNF24, ZNF263, ZNF35, ZNF367, ZNF43, ZNF451, ZNF468, ZNF549, ZNF567, ZNF608, ZNF638, ZNF721, ZNF805, ZSCAN18, ZWILCH

Column: ADVS-8-2101458-s013.xlsx-S_Table_8_3_GSE21032-Unnamed_73
Caption: Supporting Table 8.3  Click here for additional data file
Genes (1248): AASS, ABCD4, ABCG1, ABCG2, ABHD4, ABHD6, ABI1, ACACA, ACAD8, ACAT1, ACIN1, ACLY, ACOX2, ACSL1, ACSL5, ACTC1, ACTL6A, ACTN2, ACTN3, ACY1, ADAM19, ADAM23, ADAM9, ADCY1, ADCY5, ADCY7, ADGRF5, ADH1C, ADO, ADPRH, AGPS, AHCTF1, AHCY, AHNAK2, AIPL1, AK1, AKAP12, AKAP5, AKR1B1, AKT1, ALDH5A1, ALG3, ALG8, AMN, ANAPC16, ANAPC2, ANGPTL3, ANKRD26, ANKS1A, ANPEP, ANXA1, ANXA2R, AOPEP, AP1G2, AP2A2, AP4E1, APBA2, APC, APOC1, APOE, AQP1, AQP11, AQP3, ARF6, ARHGAP1, ARHGAP20, ARHGAP25, ARHGEF10, ARHGEF11, ARHGEF12, ARHGEF16, ARHGEF17, ARHGEF18, ARK2N, ARL2BP, ARL4C, ARMC6, ARNT2, ARPP21, ARSH, AS3MT, ASAP3, ASB11, ASCL2, ASNS, ASPM, ASPRV1, ASRGL1, ATAD3A, ATIC, ATP1B3, ATP2C1, ATP5F1D, ATP5MK, ATP5PD, ATP6V1B1, ATP6V1G2, ATP8B1, ATR, AZGP1, B4GALT1, BAAT, BACE1, BACH1, BAD, BAG1, BAK1, BAP1, BARHL1, BAZ2A, BCAT1, BCL11B, BCL2, BCL2A1, BCL2L1, BCL2L11, BCL3, BDH2, BEST1, BHLHE40, BHLHE41, BKGD, BLK, BLOC1S1, BLVRB, BMF, BMI1, BMP4, BMP7, BMPR1B, BPNT2, BRCA1, BRDT, BST2, BTK, C1QC, C1QTNF4, C20orf96, C3orf38, C4BPA, CA12, CA2, CAB39L, CABCOCO1, CACNA1H, CAD, CALHM2, CALM2, CALM3, CALML3, CALML6, CAMK2G, CANX, CAPN3, CAPN6, CARS1, CASP1, CASP3, CASP7, CAST, CATIP, CBS, CCL1, CCL19, CCL2, CCL21, CCL23, CCL28, CCL4, CCN2, CCNB2, CCND3, CCNE1, CCNE2, CCNG2, CCNK, CCR8, CCT4, CD19, CD1E, CD22, CD33, CD44, CD59, CD74, CD80, CDC16, CDC20, CDC23, CDC25A, CDC25B, CDC40, CDC5L, CDC6, CDC7, CDC73, CDCA5, CDH11, CDH15, CDK1, CDK4, CDK6, CDK8, CDKN1A, CDKN2C, CDKN3, CEMIP, CENPE, CENPM, CENPQ, CENPU, CENPW, CEP112, CEP152, CEP55, CERS5, CES3, CFAP61, CFLAR, CHAF1A, CHCHD3, CHPF, CHRDL2, CISD1, CKAP5, CLDN1, CLDN22, CLEC16A, CLEC3B, CLIC1, CLK1, CLOCK, CMTM6, CNOT8, CNOT9, CNTD1, COL14A1, COL1A1, COL2A1, COL4A5, COPRS, COPZ1, COX16, COX5A, COX6B1, COX7B, CP, CPOX, CREB3L2, CREB5, CRISP3, CRKL, CRYBB2, CSAD, CSF2, CSNK1A1, CSPG5, CST4, CTDSP2, CTPS1, CTSB, CTSH, CTU2, CX3CL1, CXCL11, CXCL16, CXCL5, CXCL6, CXCL9, CYB5R3, CYP11B1, CYP20A1, CYP26A1, CYP46A1, CYP4F12, CYP4V2, CYP8B1, CYRIB, DAXX, DBN1, DCAF8, DCPS, DCUN1D1, DDIT4, DDR1, DDX60, DEFB115, DENND11, DFFA, DICER1, DIPK2A, DIRAS3, DLC1, DMBX1, DMD, DNA2, DNAJB1, DNAJB5, DNAJC1, DNAJC10, DNAJC12, DNAJC2, DNAJC21, DNMT3B, DPT, DTNA, DUSP22, DUSP5, DYNLRB2, DYRK1A, DZIP3, E2F1, E2F5, E2F7, E2F8, EAF1, EDN2, EED, EEF1AKMT1, EEF1B2, EEF2, EFCAB13, EFNA3, EGF, EGFL7, EGR1, EHHADH, EIF2AK1, EIF3A, EIF3G, EIF3J, EIF3K, EIF4EBP1, ELANE, ELF1, ELF4, ELMO1, ELMO2, ELOF1, ELOVL2, EMP2, ENAM, ENDOD1, ENG, ENO2, ENPP1, ENTPD1, ENTPD3, EOLA1, EPB41L4B, EPCAM, EPHB2, EPHX2, EPOR, EPX, ERAP1, ERBB2, ERBB3, ERC1, EREG, ESR1, ESR2, ETFA, ETS2, EVC, EVI2A, EVI5, EXOSC2, EXPH5, EZH2, F2RL2, FAAP20, FABP5, FAM50A, FAM89B, FAXC, FBXO25, FGD3, FGF13, FGF6, FGL2, FGR, FHL1, FIBIN, FIP1L1, FLAD1, FLNC, FLRT1, FLRT2, FN1, FNDC3A, FRZB, FUT8, FXYD3, FYN, G0S2, G3BP1, GABARAPL1, GABBR2, GABRA5, GABRB2, GABRP, GADD45A, GADD45B, GALNT3, GALNT7, GART, GAS2, GASK1B, GATA3, GCKR, GCNT3, GCSH, GDF6, GID8, GIMAP5, GJB7, GMPS, GNAI1, GNAL, GNAO1, GNB1, GNB3, GNB5, GNE, GNG11, GNG4, GNG5, GNPTAB, GNPTG, GNS, GPATCH2, GPI, GPR37, GPR37L1, GPRC5A, GPX3, GREB1, GRK5, GSN, GSTA4, GTF2IRD1, GTF3A, GTF3C3, GTPBP2, GUCA2B, GUCY1A2, GUCY2C, GYG1, GYG2, GYPE, GZMK, H2BC5, H3-3A, H3C12, H3C3, H3C8, H4C12, H4C2, HACD3, HACL2, HADH, HAL, HASPIN, HBG1, HDAC1, HDAC5, HDAC8, HEATR3, HEMGN, HEPACAM, HEXA, HIPK3, HLA-A, HLA-DMA, HLA-DMB, HLA-DOA, HLA-DQA2, HLA-DRB1, HLA-DRB3, HLA-DRB4, HLA-E, HMGA2, HMGB1, HMGB2, HMGCR, HMGCS1, HMGN1, HNMT, HNRNPH1, HNRNPK, HNRNPL, HNRNPU, HOOK3, HOPX, HOXA4, HOXB6, HOXC4, HPCAL1, HPS5, HRG, HSF2, HSP90B1, HSPA12A, HSPA1L, HSPA2, HSPA9, HSPB1, HSPE1, HTR3C, IAH1, IAPP, IARS2, ID3, IDH2, IFI27L2, IFI44, IFI6, IFIH1, IFIT2, IFIT3, IFIT5, IFITM2, IFITM3, IFNA6, IFNB1, IFNLR1, IFT57, IGBP1, IKBKG, IKZF5, IL11, IL17RB, IL1B, IL1R2, IL1RAP, IL2RA, IL6R, IL7, IL7R, ILF3, IMPA2, INAVA, ING4, ING5, INHBA, INPP4A, INPP5A, INSRR, INTS12, IQGAP1, IRF2, IRF4, IRF6, IRF7, IRS4, ISG20, ITGA3, ITGA4, ITGA6, ITGA7, ITGA8, ITGA9, ITGAD, ITGAE, ITGAL, ITGB5, ITPR1, JUN, KAT6A, KATNBL1, KBTBD8, KCNK1, KCNMB1, KCNS1, KCTD10, KCTD9, KDM4B, KDM4C, KDM5B, KGD4, KHNYN, KHSRP, KIF1C, KIF20B, KIF2A, KIF2C, KIR2DS1, KLF4, KLF5, KLRK1, KPNA2, KRT10, KRT14, KRT16, KRT18, KRT7, KRT8, LAG3, LAMA2, LAMA5, LAMB4, LAP3, LARP7, LBR, LBX1, LCP1, LCP2, LDB3, LGALS4, LGI3, LHFPL2, LHPP, LHX5, LIMD1, LMNB1, LMO2, LMO7, LONRF2, LPA, LPIN2, LPL, LRP1, LRRC42, LRRC8C, LRRC8E, LRRN4CL, LSM14B, LSM4, LSM6, LTBP3, LY75, LYN, LYVE1, MACC1, MAEA, MAF, MALT1, MAMLD1, MAOA, MAP2K2, MAP2K4, MAP3K1, MAP3K14, MAPK1, MAPK14, MAPK3, MAPK7, MAPKAPK3, MAPRE1, MAPRE2, MARCKS, MARCO, MB21D2, MBD3L1, MCC, MCM2, MDFI, MDM4, MED17, MED29, MED7, MED8, MEIS2, MET, METAP1, METTL1, METTL22, METTL3, MGLL, MGP, MIB1, MIEN1, MIGA2, MIS18A, MKI67, MMP13, MMP14, MMP2, MOB4, MPG, MPRIP, MPZL2, MPZL3, MRAP2, MRC1, MRPL23, MRPL3, MRPL9, MRPS14, MS4A1, MSANTD4, MSH2, MSL1, MSN, MSRB2, MT2A, MTARC1, MTDH, MTF2, MTHFD2, MTMR10, MTMR11, MTPN, MTSS1, MTX1, MUC21, MVD, MXD1, MYB, MYBPC1, MYC, MYH10, MYH11, MYH6, MYH7, MYL6, MYL9, MYO10, MYO9B, MYOF, N4BP2L1, NADK, NAGA, NAT10, NAT9, NBEA, NCAM1, NCAN, NCAPG2, NCBP1, NCBP2, NCDN, NCK2, NCOR1, NDRG1, NDUFA1, NDUFB5, NDUFS8, NDUFV3, NEDD4, NEDD9, NEFH, NEK11, NELL2, NEU1, NFE2L2, NFIB, NFIL3, NFKBIA, NHLH1, NID1, NIPA1, NKTR, NMD3, NMU, NNAT, NOAZFP, NOP58, NOTCH1, NOTCH3, NOTCH4, NPIPB3, NPTN, NPY2R, NR0B1, NR2F1, NR4A1, NRAS, NREP, NT5M, NTPCR, NTS, NUCB2, NUSAP1, NXF1, OBSL1, OCA2, ODAD3, OGG1, OLAH, OR4F16, OR4P4, OR8U1, ORAI2, ORAI3, ORC6, OSBPL1A, OSMR, OXER1, OXSR1, P4HA2, PACRG, PAFAH1B1, PAFAH1B3, PAK2, PALMD, PARD6G, PARP2, PARPBP, PAX9, PBK, PBX3, PCBP4, PCCB, PCDH1, PCDH9, PCGF5, PCM1, PCNA, PCOLCE, PCP4, PCYT2, PDCD1, PDCD6, PDE1A, PDE4DIP, PDE8B, PDGFB, PDIA5, PDK4, PDLIM3, PDLIM4, PDLIM5, PDZD4, PEG3, PELI1, PEX13, PFDN6, PFN1, PGLS, PGRMC2, PHF20L1, PHF3, PHLDA2, PHYH, PIGF, PIK3C3, PIK3CA, PIK3CB, PIK3CD, PIK3R1, PIM2, PIPOX, PIR, PITX1, PKM, PKMYT1, PKN2, PLA2G2D, PLAU, PLCG1, PLCG2, PLK1, PLK2, PLOD1, PLOD2, PLPP1, PLPP2, PLPP3, PLXNB2, PLXNC1, PMAIP1, PMP22, PNP, PNPLA3, POGLUT3, POLA1, POLB, POLD2, POLR2B, POLR2G, POLR2J, POLR3F, POM121, POU2AF1, PPARA, PPFIA4, PPP1R12B, PPP1R13L, PPP1R14B, PPP3CB, PPP6C, PPP6R1, PPT2, PRCP, PRDX3, PRELP, PREP, PRIM1, PRKACA, PRKACB, PRKAR1B, PRKAR2A, PRKAR2B, PRKCD, PRKCG, PRKDC, PRL, PRODH2, PRPF31, PRRT2, PRSS2, PRSS23, PSAT1, PSMA2, PSMB1, PSMB10, PSMB5, PSMB8, PSMB9, PSMC2, PSMD10, PSMD11, PSMD13, PSMD2, PSMD4, PSMD6, PSMD8, PSME1, PSMF1, PSORS1C2, PTBP1, PTGER2, PTGFR, PTGR1, PTGS2, PTH1R, PTPN12, PTPN14, PTPN2, PTPN21, PTPN6, PTPRA, PTPRC, PTX3, PUM1, PXDN, PXMP2, RAB18, RAB34, RAB3B, RAB4A, RABGAP1, RAD21, RAD23B, RAD51, RAD51C, RAF1, RANBP1, RANBP3, RARRES1, RASGEF1A, RB1, RBBP4, RBKS, RBL1, RBL2, RBX1, RCAN1, RCAN2, RCVRN, RD3, RELN, RERE, RFC3, RGL1, RGN, RGS2, RGS5, RHAG, RHOD, RHOJ, RIF1, RIOX2, RMND5B, RNF103, RNF130, RNF138, RNF144A, RNF183, RNF213, ROBO2, ROR2, RORA, RPL11, RPL23, RPL26, RPL27A, RPL3, RPL35A, RPL37A, RPL39, RPL7A, RPP25, RPS12, RPS17, RPS2, RPS6KA2, RPS6KB2, RPSA, RRM2, RRP1B, RRP9, RRS1, RSRC1, RSU1, RXYLT1, S100A4, S100A6, S100A7, S100A9, S100B, S100P, S1PR2, S1PR4, SAA1, SAA4, SAMHD1, SAR1B, SARDH, SASH1, SBNO2, SCCPDH, SCGB2A2, SCN5A, SCRIB, SDC4, SDHA, SDHB, SEC14L1, SEC31A, SELP, SEMA3A, SEMA6C, SERINC5, SERPINB9, SERPINE1, SERPINF2, SESN1, SET, SGO2, SH2B3, SH3BP5L, SHC1, SIRT1, SIX4, SKP2, SLAMF1, SLC11A2, SLC12A8, SLC16A1, SLC16A6, SLC18A2, SLC20A1, SLC25A3, SLC25A32, SLC25A37, SLC29A1, SLC2A1, SLC2A12, SLC35A2, SLC38A1, SLC38A4, SLC39A6, SLC39A7, SLC4A7, SLC6A6, SLC8A1, SLC8A2, SLC8A3, SLC9A1, SLFN5, SLPI, SMAD5, SMAGP, SMARCB1, SMARCC1, SMIM11, SMOX, SMPD2, SMYD1, SNRNP25, SNRPB, SNRPF, SOD2, SOD3, SORCS2, SORD, SOS1, SPARC, SPATS2L, SPDEF, SPG21, SPI1, SPINK4, SPOUT1, SPP1, SPRYD4, SRPK3, SRSF9, SRY, SST, SSTR5, ST3GAL1, ST3GAL5, STAM2, STAT6, STC1, STK10, STK17A, STK24, STK3, STK32B, STK39, STK40, STOX2, STRIP2, STX16, STX1B, SULT1A4, SULT1C4, SWAP70, SWT1, SYNGR2, SYP, TACC3, TAF4B, TAOK1, TAP1, TARBP2, TARDBP, TASOR, TATDN3, TAX1BP1, TBC1D30, TBC1D4, TBC1D8B, TBK1, TBX5, TCAF1, TCEA1, TEK, TENT5C, TERF1, TERF2IP, TERT, TFAM, TFAP4, TFIP11, TGFB1, TGFB1I1, TGFBR1, TGFBR2, TGM2, THAP12, THBS1, THBS4, TIA1, TIMP3, TIMP4, TK1, TLE1, TLN1, TLR1, TLR4, TMEM11, TMEM156, TMEM205, TMEM33, TMEM45A, TMPO, TNFAIP3, TNFRSF10B, TNFRSF17, TNFRSF19, TNFSF10, TNNT1, TNRC6A, TOB1, TP53BP1, TP53INP1, TPI1, TPM2, TPM4, TRAF3IP3, TRAP1, TRAPPC10, TRIM22, TRIP6, TRMT10B, TRMT5, TRMT6, TSPAN5, TUBA3C, TUBA4A, TUBB, TUBGCP6, TUFT1, UBA52, UBASH3B, UBE2C, UBE2U, UBR2, UCHL1, UGGT1, UGT2B17, UHRF1, ULK1, UNC119, UPK1A, URB2, USP53, VCAN, VDAC2, VDAC3, VMP1, VRK1, VSIG4, VWA5A, WBP11, WBP1L, WFS1, WIPF1, WNT8B, WRN, WSB1, XAF1, XDH, YPEL1, YWHAE, ZBED8L, ZBTB35, ZBTB5, ZBTB7A, ZCCHC18, ZDHHC11, ZFP36L2, ZFYVE16, ZNF138, ZNF217, ZNF383, ZNF384, ZNF45, ZNF503, ZNF526, ZNF652, ZNF79

Column: ADVS-8-2101458-s013.xlsx-S_Table_8_3_GSE21032-Unnamed_74
Caption: Supporting Table 8.3  Click here for additional data file
Genes (1231): A2M, AAMP, ABCA12, ABCD3, ABHD5, ABHD6, ABLIM1, ACACB, ACER3, ACLY, ACSL3, ACTG2, ACTL6B, ACVRL1, ADAMTS10, ADAR, ADCY7, ADCYAP1, ADD2, ADGRB2, ADH5, ADIPOR1, ADM, ADRA2C, AGL, AGPAT2, AGTPBP1, AGTR2, AKAP12, AKR1C3, AKT1, ALCAM, ALDH1L2, ALDH5A1, ALG10, ALG13, AMD1, AMIGO2, ANK3, ANKRD11, ANKRD46, ANO3, ANTKMT, ANXA8, AP2B1, APCDD1L, APEH, APH1B, APOBEC3G, APP, APRT, AQP3, ARAP3, AREG, ARHGAP10, ARHGAP31, ARHGEF10, ARHGEF40, ARID5B, ARIH1, ARL11, ARL6IP5, ARL6IP6, ARMC1, ARMC9, ARPC5, ART1, ASAP1, ASAP3, ASB5, ASCL2, ATCAY, ATG13, ATM, ATOH1, ATP5F1A, ATP5F1D, ATP6AP2, ATP6V1A, ATP6V1C1, ATRX, AUH, AUNIP, AURKA, AXL, B3GALNT1, B3GAT1, B3GNT2, B4GALT5, BACC1, BAD, BAIAP2, BAZ2A, BBC3, BBS4, BCAS4, BCKDHA, BCL10, BCL2L1, BCL2L2, BCL3, BCL7A, BEX3, BHLHE40, BICC1, BICD2, BID, BIRC2, BIRC3, BIRC5, BLM, BLOC1S3, BLVRB, BMAL1, BMPR1B, BNIP3L, BRI3, BRSK2, BSPRY, BUB1, BYSL, BZW2, C11orf58, C1GALT1, C2orf69, C3, C9orf152, CA2, CA4, CA9, CACNA1E, CACNA1G, CALD1, CALM1, CALML3, CAMK4, CANX, CAPN5, CASP4, CASP8AP2, CAV1, CAVIN1, CBL, CCDC47, CCDC6, CCDC85B, CCDC86, CCL8, CCNB1, CCNB3, CCNC, CCND1, CCND2, CCND3, CCNE1, CCNE2, CD163, CD1E, CD200, CD24, CD244, CD248, CD34, CD3E, CD47, CD48, CD55, CD5L, CD68, CD79A, CD84, CD96, CDC14B, CDC16, CDC42, CDC42EP3, CDC42EP4, CDC45, CDH12, CDK1, CDK18, CDKN1A, CDO1, CEBPA, CEBPD, CELF2, CENPA, CENPC, CENPF, CENPN, CEP76, CFI, CFL2, CFP, CH25H, CHCHD1, CHEK2, CHM, CHMP4B, CHORDC1, CHRNB4, CHST12, CINP, CLCF1, CLCN2, CLDN3, CLDN5, CLDN9, CLGN, CLIP4, CLMB, CLOCK, CLTA, CLU, CLXN, CMBL, CMC2, CMTM3, CNMD, CNOT1, COA4, COBLL1, COCH, COL15A1, COL18A1, COL2A1, COL4A1, COPS3, COPS8, CORO1C, COX4I1, COX7A1, CPEB1, CRCP, CREM, CRYBG2, CS, CSF3R, CSGALNACT1, CSMD2, CSN3, CSNK1A1, CSPP1, CST5, CTBP2, CTNNB1, CTPS1, CTRB1, CTSB, CTSH, CTSL, CUTC, CXCL10, CXCL12, CXCL14, CXCL17, CXCL3, CYP11A1, CYP1B1, CYP27A1, CYP27B1, CYP51A1, DAB2, DACH1, DAP, DBN1, DCAF5, DCAF7, DCLRE1B, DCTN4, DCXR, DDAH2, DDC, DDHD2, DDIT3, DDO, DDR2, DDX18, DEAF1, DEFB116, DEK, DFFB, DGAT1, DHCR24, DICER1, DLG3, DLGAP5, DMPK, DNAJB2, DNAJB9, DNASE1L3, DNM1L, DOK1, DPP4, DPPA4, DPYS, DPYSL3, DRC3, DRD1, DSG2, DST, DTYMK, DUSP4, DUSP6, DUSP7, DUSP9, DUT, DYNC2LI1, DYRK3, E2F1, EAF2, ECT2, EDC3, EDN3, EEF1B2, EEF1D, EEF2, EFNA5, EFNB3, EHD1, EHD2, EIF1, EIF3A, EIF3B, EIF3H, EIF4EBP2, EIF6, ELANE, ELFN1, ELOC, ELP5, EMP1, EMP2, ENAH, ENDOG, ENPP5, ENTPD7, ENY2, EPC1, EPHB2, EPHX1, ERAL1, ERBB2, ERCC1, EREG, ESRP1, ETV1, ETV5, EVI2A, EVPL, EXOSC8, EYA1, F2RL1, F3, F8A1, FABP4, FABP5, FAM53A, FAM89B, FANCF, FAR1, FAS, FASTKD1, FAT1, FBF1, FBLIM1, FBN1, FBXL20, FCER2, FEN1, FEZ1, FGA, FGF5, FILIP1L, FKBP3, FLRT2, FLRT3, FLT3LG, FMN2, FMOD, FN1, FOS, FOXG1, FOXN3, FOXP1, FRK, FRMD6, FTH1, FURIN, FUT2, FXR1, FXYD3, FYN, G6PC1, GAB1, GABPA, GABRA6, GABRB2, GADD45B, GADD45G, GAL3ST3, GALK1, GALNS, GALNT4, GALR3, GAPT, GAS6, GAS7, GASK1B, GAST, GATAD1, GBP4, GCHFR, GDAP1, GDF11, GDPD1, GEM, GGA1, GGA2, GGCT, GGH, GHR, GIMAP7, GLDC, GLRA1, GMNN, GNAI1, GNAI2, GNAQ, GNAT2, GNAZ, GNB2, GNB4, GNG3, GNG7, GNGT1, GOLGA3, GPR158, GPR37, GPR65, GPX3, GRB2, GRIA4, GRIP1, GRK2, GSS, GTF2H2, GZMK, H1-10, H2AC19, H2BC12, H3-3B, H3C10, H3C12, H3C6, H4C11, H4C14, H4C3, H4C5, HAGH, HAND1, HBB, HBD, HCRT, HDAC5, HDC, HEXB, HEY1, HIF1A, HINFP, HLA-B, HLA-DOB, HLA-DQB1, HLA-DRB5, HLA-E, HLA-F, HLA-G, HMGA2, HMGCL, HMGCS2, HMMR, HNRNPDL, HNRNPR, HNRNPU, HOXB5, HOXB7, HOXC5, HPCA, HPCAL1, HPN, HRAS, HSP90AB1, HSPA1L, HSPB8, HTATIP2, HTR2B, HTR2C, HYAL4, IARS1, ICA1, ID2, IDH1, IDH2, IFI30, IFIT1, IFIT2, IFITM1, IFNA7, IFNG, IFRD1, IGF2BP3, IGFBP4, IGLL1, IGSF8, IK, IKBKG, IL10RA, IL10RB, IL13RA1, IL15RA, IL17RA, IL18R1, IL2RB, IL2RG, ILF2, IMPA2, INCENP, INIP, INPP5A, INSL3, INSL6, INTS4, IQCB1, IREB2, IRF3, IRF8, IRS2, ISYNA1, ITGA10, ITGA2, ITGA4, ITGA6, ITGB8, ITPK1, ITSN1, JAG2, JAK1, JCHAIN, JMJD1C, JPH1, KALRN, KANK3, KAT2A, KATNBL1, KBTBD11, KCNA4, KCNC4, KCNH7, KCNN1, KCTD17, KCTD18, KCTD4, KDM3A, KDM4A, KDR, KIFC1, KIR2DL2, KIT, KLC2, KLF11, KLF2, KLHL26, KLHL42, KLK3, KLK6, KMT2A, KNOP1, KPNA2, KPNA6, KRT15, KRT75, KRT8, KRTAP19-2, KRTAP3-1, KYNU, LAGE3, LAMA5, LAMB2, LAMC1, LAP3, LARP4B, LAX1, LBH, LBP, LCA5, LCN2, LCP2, LDHA, LEF1, LEFTY1, LGALS12, LILRA5, LIMK2, LIN9, LIPA, LIPE, LIPG, LMBRD1, LMNB1, LPAR1, LPCAT1, LPCAT2, LRATD1, LRP5, LRP6, LRRC15, LRRC66, LSP1, LSR, LTA, LUC7L3, LUZP1, LUZP2, LY6D, LY6K, LY75, LYN, LYPD2, M6PR, MAF, MAFG, MAGED2, MAGI2, MAK16, MAN2A1, MAOA, MAP2K1, MAP3K20, MAP3K5, MAP3K7CL, MAP4K3, MAPK13, MAPK3, MAPK6, MAPK9, MAPKAPK2, MAPKAPK3, MAPKAPK5, MAPKBP1, MAPT, MATK, MBTPS1, MC1R, MCC, MCL1, MCM10, MCM7, MCTP2, MDFIC, MED20, MFSD12, MGAT4B, MGP, MID1IP1, MKNK2, MLH1, MMP9, MND1, MPEG1, MPP1, MRE11, MREG, MRPS11, MRPS14, MS4A6A, MSH6, MSMB, MSTN, MSX1, MT-CO3, MT1X, MTARC2, MTCL2, MTF2, MTHFD1, MTHFD2, MTHFS, MTMR4, MTRF1, MTX1, MVD, MXD3, MXD4, MYB, MYH6, MYO5A, NANS, NAPSA, NARS1, NAT1, NBAS, NBL1, NCALD, NCBP1, NCF4, NCOA2, NCOR2, NDEL1, NDRG1, NDRG4, NDUFA1, NDUFAF2, NDUFB4, NDUFB6, NDUFC2, NDUFS4, NDUFV2, NEBL, NEK1, NELFCD, NELL2, NET1, NEUROD4, NFE2L1, NFIA, NFIL3, NFKBIA, NFU1, NHERF1, NHERF2, NHLH2, NHS, NINL, NLGN4Y, NLRP5, NME1, NME2, NME4, NOD2, NOP56, NPFFR2, NR0B1, NR4A3, NRBP1, NRP1, NRTN, NUCKS1, NUP153, NUP160, NUP37, NUP43, NUSAP1, OBSL1, ODC1, OLA1, ONECUT1, OPRK1, OR1F1, OR2C1, OR2W3, OR4C16, ORC1, OSBPL9, OTOP3, OTP, OXTR, PACSIN3, PAFAH1B3, PAK2, PAK5, PARD6A, PARD6B, PARG, PBDC1, PCCB, PCDH12, PCDHB16, PCF11, PCMT1, PCNA, PCP4, PDCD4, PDE1B, PDE9A, PDGFD, PDK1, PDK3, PDLIM1, PDLIM4, PDLIM7, PENK, PEPD, PERP, PES1, PEX12, PEX6, PFDN2, PGBD5, PHF7, PHGDH, PHLDA3, PHLDB2, PHLPP1, PHOSPHO1, PIK3CB, PIK3CD, PIK3R1, PIK3R2, PIK3R3, PIMREG, PIP4K2A, PIP5K1B, PITPNB, PITRM1, PLA2G12A, PLAAT4, PLAC8, PLAG1, PLAUR, PLCG1, PLCG2, PLD1, PLD3, PLEKHB1, PLK2, PLOD2, PMP22, PMS1, PNISR, PNKD, PNLIP, PNP, PNRC1, POLA1, POLE, POLE2, POLR1B, POLR2H, POLR2K, PON1, POU2AF1, PPID, PPIL6, PPME1, PPP1R12A, PPP1R13L, PPP1R15A, PPP1R1A, PPP1R2C, PPP1R3B, PPP1R3C, PPP2R1A, PPP2R2A, PPP3CA, PPP6C, PPTC7, PPY, PRC1, PRDX3, PRIM1, PRKACA, PRKACB, PRKACG, PRKAG3, PRKAR2A, PRKAR2B, PRKCA, PRKCD, PRKCE, PRKCG, PRLR, PROC, PROX1, PRPS2, PRTN3, PSAP, PSMA3, PSMB1, PSMB2, PSMC1, PSMC3, PSMD11, PSMD12, PSMD3, PSMD5, PSMD6, PSMD9, PSME1, PSME2, PSRC1, PTAR1, PTDSS1, PTGDS, PTGER4, PTGS2, PTPN18, PTPRD, PTRHD1, PTTG2, PUF60, PVALB, PVR, PXDN, QDPR, QSER1, RAB13, RAB30, RAB6A, RABGAP1L, RAC2, RALGPS2, RAMAC, RANBP2, RAP1GAP2, RAPGEFL1, RASGRP3, RBBP4, RBM25, RBM39, RBPMS, RECK, REG1A, RELT, RFC1, RFC4, RFPL2, RGCC, RGS16, RHEB, RHOBTB1, RHOBTB3, RIMKLB, RIPK1, RIT1, RNASET2, RND1, RNF139, RNF145, RNF149, RNF213, RPGR, RPL10, RPL10A, RPL11, RPL12, RPL26, RPL27A, RPL28, RPL37, RPL38, RPL6, RPL8, RPLP1, RPS10, RPS27, RPS3, RPS6KA1, RPS6KA3, RPS6KA4, RPS7, RPTOR, RPUSD3, RRBP1, RRM1, RSAD2, RTEL1, RTL6, RTN4, RTN4R, RUNDC3B, RWDD1, RXRA, S100A10, S100A13, SAC3D1, SAMM50, SAMSN1, SATB2, SC5D, SCAMP5, SCD, SCD5, SCGB1D2, SCN7A, SCN9A, SDC1, SDC3, SDHB, SDHC, SEC61A1, SECISBP2L, SEL1L2, SEL1L3, SELE, SELENBP1, SELENOH, SELENOM, SELENOW, SEMA6B, SEPHS2, SERINC1, SERPINB2, SERPINI1, SFN, SFPQ, SFRP2, SFXN3, SGK3, SGMS1, SH3YL1, SHC1, SHC2, SHKBP1, SHMT1, SIK2, SIN3B, SIPA1, SIRPA, SLAMF9, SLC12A2, SLC16A3, SLC17A5, SLC18A1, SLC1A2, SLC20A1, SLC22A1, SLC25A11, SLC25A26, SLC26A3, SLC27A3, SLC30A1, SLC31A2, SLC34A2, SLC35C1, SLC39A3, SLC44A4, SLC46A3, SLC4A10, SLC6A9, SLC7A11, SLC8A2, SLC8A3, SLCO4A1, SLITRK6, SMAD6, SMARCA4, SMARCC1, SMC4, SMC5, SMDT1, SMG5, SMPD2, SNRPA1, SNRPD3, SNRPF, SNRPG, SNX24, SNX27, SOCS2, SOD1, SORD, SOS1, SOX18, SPARC, SPDYA, SPECC1L, SPINK1, SPP1, SPTSSA, SQSTM1, SRGAP2, SRP19, SRPX, SRSF2, SRSF7, SSNA1, SSPN, SSTR4, SSU72, ST6GALNAC2, STAM2, STAMBP, STAT4, STC1, STC2, STIM1, STING1, STK10, STK17B, STS, STT3A, STX3, SULT1B1, SULT2A1, SUSD2, TAB1, TACC3, TAF5, TANC2, TAP1, TBXAS1, TCERG1, TCF3, TCIM, TEAD1, TENT4A, TERF2, TERF2IP, TET2, TFDP1, TFEC, TFF3, TFPI, TFPI2, TGFBR1, THBS1, THBS2, THOC1, THOC2, TIMCC, TIMP2, TIMP4, TIPE3, TKT, TLE2, TLE3, TLR5, TM4SF1, TMC5, TMED3, TMEM102, TMEM26, TMF1, TMT1B, TNC, TNFAIP1, TNFAIP3, TNFRSF10B, TNFRSF11B, TNIP2, TNNC2, TNNT3, TNRC6B, TNRC6C, TOB1, TOR4A, TP63, TPMT, TPP1, TPX2, TRA2A, TRAF3IP2, TRAPPC10, TRAPPC2, TRAPPC9, TRIB3, TRIM25, TRIM38, TRMT1, TRRAP, TSC22D3, TSG101, TSPO, TTR, TUBA4A, TUBB3, TXN, TXNDC9, UBA3, UBAP2, UBB, UBE2A, UBE2J1, UBE2M, UBE2Z, UCK1, UCK2, UCMA, UGT2B15, UGT8, UHMK1, UHRF1, UNC5C, UPP2, USP10, USP34, USP42, USP46, USP9X, VAMP7, VAPB, VAV1, VCL, VDR, VPS13C, VPS13D, VPS33B, WAC, WARS1, WDR37, WFS1, WNT10B, WNT2, WTAP, WWP1, WWTR1, XBP1, XRCC3, XRCC4, YBX3, YWHAG, YY1, ZBED5, ZCCHC14, ZCCHC24, ZEB1, ZFP36, ZHX3, ZIC1, ZMYM2, ZMYND8, ZNF100, ZNF117, ZNF230, ZNF318, ZNF43, ZNF697, ZNF777, ZNF79, ZNFX1, ZYX
